Source: Rummagene, which extracts columns of genes from supplementary tables. Genes are given as human symbols even where the study used another organism, and not in the table's order.

Genes (9): FKBP4, GFAP, HOMER1, HSP90AA1, MAP2, NEFH, NR3C1, NR3C2, SYP
Column: main.nxml--Unnamed_0
Caption: (GSE46706 (platform GPL517) (Trabzuni and Thomson, 2014)). Extracted data were used for correlation analyses (**Table 1**)  Spearman rank correlation of FKBP5 with candidate genes including FKBP4 in human post-mortem brain specimens and in blood samples from PTSD patients vs. controls before and after psychosocial stressPost-mortem human brainDataset 1 (GSE35974)cerebellumNEFHHOMER1SYPMAP2GFAPNR3C1NR3C2FKBP4HSP90AA1

Paper: PMC8488056
